Paper: PMC12184169 (part 5 of 9)
Gene lists read by software from the paper's tables and supplementary files (Rummagene). Names were converted to human gene symbols, whatever the organism studied; row order is not kept.

Column: KCCY_A_2402191_SM0083.xlsx-OVCAR3-HighGene5
Genes (1718): AACS, ABCA1, ABCA2, ABCC4, ABCG1, ABHD5, ABI2, ABT1, ACACA, ACADM, ACAT1, ACD, ACO1, ACOT7, ACSL3, ACSL4, ACSS2, ACTL6A, ACTN4, ACTR2, ACTR3B, ACVR1, ACVR2B, ADAM10, ADAM17, ADAM22, ADAM8, ADAM9, ADAR, ADCY3, ADCY6, ADD1, ADH5, ADI1, ADIPOR2, ADK, ADM, ADORA2B, ADRA2B, AFG3L2, AGBL5, AGPAT3, AGRN, AGT, AHCYL1, AHI1, AHNAK, AK2, AK3, AK4, AKAP9, AKT1, AKT2, ALCAM, ALDH18A1, ALDH1A3, ALDH3B1, ALDH7A1, ALDOA, ALDOC, ALG5, ALG6, ALG9, ALKBH1, ALKBH3, ALKBH5, AMDHD2, AMIGO2, AMOT, AMPD3, AMT, ANAPC1, ANAPC10, ANAPC11, ANAPC4, ANAPC5, ANGPT4, ANGPTL4, ANK3, ANKRD13C, ANKRD27, ANKZF1, ANO6, ANXA1, ANXA2, ANXA3, ANXA4, ANXA7, AP1B1, AP1G1, AP1M1, AP1S2, AP2B1, AP2S1, AP3B1, AP3M1, AP3S1, APAF1, APC, APEX1, APH1A, APIP, APLP1, APOBEC3C, APOBEC3F, APOH, APOL1, APOO, APP, APPL1, AQP1, ARAP1, ARC, ARF6, ARFGEF1, ARFIP1, ARHGAP35, ARHGEF18, ARHGEF7, ARID1A, ARID2, ARID4A, ARL13B, ARL6IP1, ARL6IP5, ARPC2, ARPC4, ARPC5, ARPC5L, ARPP19, ARRB2, ARRDC3, ARSA, ARSB, ASH1L, ASPH, ASPM, ASXL1, ATAD1, ATAD2, ATF2, ATF6, ATG10, ATG16L2, ATG5, ATG7, ATG9A, ATM, ATP10B, ATP11A, ATP13A2, ATP1A1, ATP1B1, ATP2A2, ATP2B1, ATP2C1, ATP6V1A, ATP6V1C1, ATP6V1E1, ATP6V1F, ATP6V1H, ATP7A, ATP8B1, ATP9B, ATR, AURKA, AURKB, AXIN2, AXL, AZIN1, B2M, B3GAT3, B3GNT2, B4GALT1, B4GALT2, BAD, BAK1, BAX, BBC3, BBS10, BBS2, BBS7, BCAN, BCKDHA, BCKDK, BCL11B, BCL2L11, BCL2L12, BCL2L2, BCL6, BCL9L, BECN1, BHLHA15, BHLHE40, BHLHE41, BICD1, BID, BIRC3, BIRC5, BLM, BLOC1S2, BLVRA, BLVRB, BMAL1, BMP2, BMP4, BMPR1A, BMPR2, BNIP3L, BOK, BPNT2, BRAF, BRCA1, BRCA2, BRF1, BRF2, BRK1, BST2, BTG1, BUB1, BUB1B, BUB3, BUD31, CA2, CA9, CAB39, CACNB3, CAD, CALM1, CALM2, CALM3, CALR, CAMK2D, CAMK2G, CAND1, CAPG, CAPN1, CAPN2, CAPZA2, CASK, CASP3, CASP7, CASP8, CAST, CAT, CATSPER1, CAV1, CAV2, CBL, CCDC47, CCM2, CCNA2, CCNB1, CCNB2, CCNC, CCND3, CCNE1, CCT4, CCT5, CCT6A, CCT8, CD14, CD276, CD2AP, CD320, CD46, CD59, CD83, CD9, CDC123, CDC20, CDC25C, CDC27, CDC42, CDC45, CDC6, CDC7, CDC73, CDH1, CDHR5, CDK1, CDK2, CDK4, CDK5, CDK5R1, CDK5RAP2, CDK6, CDKN1B, CDKN2A, CDKN2C, CDKN2D, CDON, CDS2, CDT1, CEACAM5, CEBPB, CENPH, CENPI, CENPM, CENPN, CENPP, CEP120, CEP250, CEP290, CEP43, CEP57, CFL1, CFL2, CFLAR, CHD7, CHD8, CHEK1, CHEK2, CHID1, CHMP2B, CHMP4A, CHMP4B, CHMP4C, CHMP5, CHMP7, CHRM3, CHRNA5, CHST11, CHST12, CHST14, CHSY1, CHUK, CIB1, CISH, CIT, CITED2, CKS1B, CKS2, CLASP2, CLCF1, CLDN7, CLN5, CLOCK, CLP1, CLU, CMPK1, CMPK2, CMTM7, CNDP2, CNNM4, CNOT6L, CNTROB, COASY, COL18A1, COMT, COPB1, COPS7B, COQ2, COQ5, COQ6, COX17, COX19, COX5A, CPAP, CPEB2, CPEB4, CPOX, CPSF7, CRABP2, CRAT, CREB1, CRK, CROT, CRY1, CRY2, CSGALNACT2, CSNK1D, CSNK2A1, CST3, CTDP1, CTDSPL2, CTNNAL1, CTNNB1, CTNNBIP1, CTR9, CTSB, CTSE, CTSZ, CTTN, CUL1, CUL2, CUL3, CUL4A, CUL7, CUX1, CXADR, CXCL16, CYB5R3, CYB5R4, CYBA, CYC1, CYFIP1, CYP1B1, CYP24A1, CYP2R1, CYP4F12, CYP51A1, D2HGDH, DAG1, DBF4, DCLRE1B, DCLRE1C, DCP1A, DCP2, DCPS, DCTN4, DCTN6, DDB2, DDIT4, DDR1, DDX23, DDX54, DEFB1, DEGS1, DGAT2, DGKQ, DHFR, DHRS9, DHX58, DHX9, DIAPH1, DICER1, DIS3L2, DLAT, DLD, DLG3, DLGAP5, DLST, DNA2, DNAJB1, DNAJB6, DNAJC15, DNAJC3, DNAJC5, DNAJC9, DNM2, DNMT1, DNMT3B, DOCK7, DPM3, DROSHA, DTNBP1, DTX2, DTYMK, DUSP22, DUSP3, DUT, DVL1, DVL2, DYNLL2, DYRK1A, DYRK2, E2F1, E2F7, E2F8, ECE1, ECM1, ECT2, EDEM1, EEA1, EEF1A2, EEF1E1, EFNA1, EFNA3, EFNA5, EFNB2, EGFR, EGLN1, EHD2, EHMT1, EIF2AK2, EIF2AK4, EIF2B3, EIF2S1, EIF2S3, EIF3B, EIF4A3, EIF4E, EIF4G1, EIF4H, ELL, ELOVL1, ELOVL7, EMD, EMP2, ENO1, ENO2, ENOPH1, ENPP4, EPAS1, EPHA1, EPHB4, EPS15, ERCC2, ERCC8, EREG, ERLIN1, ERLIN2, ESD, ESPL1, ETFA, ETFB, EXOC1, EXOC2, EXOC6, EXOC8, EXOSC7, EXT2, EZH2, F11R, F8, FABP5, FADD, FAF1, FANCA, FANCI, FANCM, FAR2, FAS, FASN, FBF1, FBXL3, FBXO4, FBXO45, FBXO5, FBXW11, FDX1, FDXR, FECH, FEN1, FGFRL1, FIG4, FIGNL1, FIS1, FKBP10, FKBP1A, FKBP4, FKBP5, FLCN, FLNA, FLOT2, FLVCR2, FMN1, FMR1, FNBP1L, FNDC3A, FNIP1, FNTA, FOSB, FOXN2, FOXO3, FPGS, FRS2, FSTL3, FUCA2, FURIN, FUT7, FUT8, FYN, FZD5, FZD6, FZD7, FZR1, G6PC3, G6PD, GAB1, GADD45GIP1, GALM, GALNT11, GALNT3, GANAB, GAPDH, GART, GAS2L1, GBF1, GCC1, GCHFR, GCLC, GCLM, GDPD5, GGCT, GGH, GGT7, GINS1, GINS2, GINS4, GIPR, GJB2, GJC2, GLA, GLDN, GLI2, GLIS2, GLS, GMPS, GNA11, GNA13, GNA14, GNA15, GNAI3, GNB1, GNB2, GNG5, GNG7, GNPNAT1, GOT1, GPAA1, GPC1, GPCPD1, GPD1L, GPD2, GPHN, GPI, GPSM2, GPX8, GRB2, GRB7, GRHPR, GRK6, GRN, GSK3B, GSN, GSPT1, GSS, GSTO1, GSTO2, GSTT1, GTF2A1, GTF2H4, GTF2I, GTF3C4, GULP1, GYG1, GYS1, H6PD, HAGH, HAT1, HBS1L, HCAR2, HDAC2, HDAC3, HDAC4, HDAC6, HEATR1, HELLS, HERC1, HERC6, HEXA, HEXB, HFE, HIBADH, HIF1A, HIPK1, HIPK3, HK1, HK2, HLA-A, HLA-B, HLA-C, HLCS, HMGB1, HMGB2, HMGCL, HMGCR, HMGN1, HMOX1, HOOK1, HOOK3, HOXA1, HOXA11, HOXA2, HOXA5, HOXA9, HOXB8, HPRT1, HRH1, HS2ST1, HSD17B11, HSD3B7, HSH2D, HSP90AA1, HSP90B1, HSPA8, HSPD1, HSPG2, HSPH1, HTT, HUS1, HYAL2, IARS2, ICAM1, ICMT, IDE, IDS, IFIH1, IFITM3, IFNAR1, IFT122, IFT56, IGSF8, IKBKB, IKBKE, IKBKG, IL15, IL17RA, IL18, IL20RA, IL6ST, ILK, IMMP2L, IMPA1, IMPA2, IMPACT, IMPDH1, IMPDH2, INO80, INPP4B, INPP5A, INPP5D, INPP5E, INSIG1, INSIG2, INTS4, IPMK, IPO5, IPPK, IQGAP1, IQSEC1, IRAK1, IRAK4, IRF3, IRF5, IRF6, IRF7, IRF9, ISG15, ITCH, ITGA3, ITGA6, ITGAV, ITGB1, ITGB1BP1, ITGB8, ITM2B, ITPKA, ITPR1, ITPR3, ITSN1, JAG1, JAG2, JAK2, JAK3, JMJD6, KAT2A, KAT2B, KCNK1, KCNMB4, KCNQ1, KDELR2, KDM1A, KDM5B, KDM6A, KEAP1, KHK, KIF11, KIF14, KIF15, KIF23, KIF5B, KIFAP3, KITLG, KLK8, KPNA5, KPNB1, KRAS, KRR1, KRT19, KYNU, L2HGDH, LAMA3, LAMA5, LAMB3, LAMC2, LAMP1, LAMTOR1, LARP1, LAT2, LATS1, LBR, LDHA, LEMD3, LEO1, LEPR, LGALS1, LGALS9, LIF, LIG1, LIMA1, LIMD1, LIMK1, LIPE, LIPG, LMAN1, LMNA, LMNB1, LPCAT2, LPCAT4, LPIN2, LPIN3, LRG1, LRIG2, LRP11, LRP6, LRP8, LRPPRC, LRTOMT, LSM11, LSM5, LSM6, LTA4H, LXN, LYN, MAD2L1, MAGEA3, MAGI3, MALT1, MAML1, MAMSTR, MAN1B1, MAN2A1, MAN2A2, MAP2K1, MAP2K2, MAP2K5, MAP3K1, MAP3K2, MAP3K3, MAP3K5, MAP3K6, MAP3K7, MAPDA, MAPK1, MAPK11, MAPK12, MAPK13, MAPK14, MAPK3, MAPK7, MAPK9, MAPRE1, MARK2, MASTL, MB, MBD1, MBOAT7, MCEE, MCFD2, MCM10, MCM2, MCM7, MCPH1, MCTS1, MDM2, MECP2, MED1, MED13, MED16, MED30, MERTK, MESP1, MET, METAP1, METAP2, METTL2A, METTL3, MFN2, MGST1, MICA, MIPEP, MKKS, MKNK2, MLH1, MLST8, MMGT1, MMRN2, MNAT1, MNX1, MON2, MPG, MPHOSPH8, MPP7, MRM1, MSH2, MSH6, MSL2, MTA1, MTAP, MTCH2, MTG1, MTHFD1, MTHFD1L, MTHFD2, MTHFS, MTMR2, MTMR6, MUC1, MUL1, MX1, MYBL1, MYC, MYEF2, MYH14, MYL6, NAA30, NAGA, NAGLU, NAGS, NAMPT, NBN, NCAPD2, NCAPG, NCAPH, NCBP1, NCK1, NCOA1, NCOA2, NCOA3, NDEL1, NDFIP1, NDFIP2, NDRG1, NDST2, NDUFAB1, NDUFB5, NDUFS1, NDUFV1, NEDD4, NEDD4L, NEDD8, NEK2, NEO1, NETO2, NF1, NFATC4, NFE2L2, NFIB, NFKB1, NFKBIE, NFU1, NFYB, NIPAL3, NLRX1, NMB, NMU, NOL11, NOL3, NOL9, NOTCH1, NOTCH2, NPHP3, NPHP4, NPLOC4, NPNT, NR1D1, NR1H2, NR1H3, NRF1, NRP1, NT5E, NTF4, NTSR1, NUDT12, NUDT15, NUDT19, NUDT4, NUP107, NUP153, NUP205, NUP37, NUP43, NUP85, NUP93, NUP98, NUS1, NUSAP1, OAZ2, OCLN, OFD1, OGDH, OGG1, OPA1, OPHN1, OPN3, OPTN, ORC1, ORC3, ORC5, ORC6, OSBPL8, OXSR1, P2RX4, P2RY2, PACSIN2, PAFAH1B1, PAICS, PAK2, PALB2, PALS1, PAM, PANK1, PAPOLA, PAPSS1, PAQR3, PAQR7, PARD6A, PARD6B, PARK7, PARP1, PARP16, PARP2, PASK, PAWR, PAXIP1, PBK, PCBD2, PCF11, PCM1, PCNA, PCSK6, PCSK7, PCYOX1, PDCD10, PDE10A, PDE4A, PDE5A, PDE8B, PDE9A, PDGFA, PDGFB, PDIA3, PDK1, PDK3, PDP1, PDPK1, PDSS2, PDXP, PELI1, PELI3, PER1, PER2, PES1, PEX11A, PEX12, PEX19, PEX2, PEX3, PEX7, PFKP, PFN2, PGAM1, PGK1, PGM2, PHACTR4, PHB1, PHF8, PHLDA3, PHPT1, PI4KB, PIAS1, PIGB, PIGK, PIGU, PIGV, PIK3C3, PIK3CA, PIK3CB, PIK3R1, PIN1, PIP5K1B, PITX1, PITX2, PKD1, PKD2, PKN1, PKP2, PLA2G15, PLA2G4A, PLAU, PLCB1, PLCD1, PLCE1, PLEKHA1, PLEKHA7, PLIN1, PLIN2, PLK1, PLOD1, PLOD3, PLS1, PLSCR1, PLTP, PLXNA1, PLXNA2, PLXNA3, PMEL, PML, PNP, PNPLA8, POFUT3, POLA1, POLA2, POLB, POLD1, POLG, POLH, POLQ, POLR1D, POLR2A, POLR2D, POLR2G, POLR2L, POLR3F, POR, POU2F3, PPA2, PPAN, PPARA, PPARD, PPARG, PPAT, PPCDC, PPFIA1, PPFIA4, PPIA, PPIF, PPIG, PPM1A, PPP1CA, PPP1CB, PPP1R12A, PPP1R13L, PPP1R3D, PPP2CA, PPP2CB, PPP2R1A, PPP2R3C, PPP2R5A, PPP2R5C, PPP2R5D, PPP2R5E, PPP3CA, PPT1, PRCP, PRDM4, PRDX2, PRDX3, PRELID1, PRIM1, PRKAB2, PRKAG2, PRKAR1A, PRKCA, PRKCD, PRKCE, PRKCH, PRKCI, PRKD2, PRKDC, PRKG2, PRKX, PRMT3, PRMT5, PRNP, PROX1, PRPS1, PRPS2, PRR5L, PRSS3, PRTFDC1, PSEN1, PSMA2, PSMA6, PSMA7, PSMB2, PSMC2, PSMD10, PSMD11, PSMD13, PSMD14, PSMD2, PSMD8, PSPH, PSRC1, PTEN, PTGES, PTGES2, PTGS1, PTGS2, PTK2, PTK2B, PTK6, PTPN1, PTPN11, PTPN3, PTPRE, PTTG1, PUM1, PUS1, PXN, QDPR, RAB10, RAB11A, RAB11B, RAB11FIP5, RAB14, RAB1A, RAB20, RAB21, RAB27A, RAB27B, RAB33B, RAB7A, RAB8B, RABGEF1, RAC1, RAC3, RACGAP1, RAD21, RAD50, RAD51, RAF1, RALA, RALB, RAP1A, RAP1B, RAP2A, RAP2C, RAPGEF1, RAPGEF2, RAPGEF6, RARA, RARG, RARRES2, RASA1, RB1, RBBP8, RBL1, RBL2, RBM25, RBM38, RBP4, RBPJ, RBX1, RELA, RELB, REN, REST, RFC2, RFC3, RFC5, RFX3, RHEB, RHOA, RHOT2, RIGI, RINT1, RIPK2, RNASE4, RNASEH2B, RNASEL, RNF128, RNF135, RNF139, RNF168, RNF2, RNF216, RNF31, RNGTT, RNPS1, ROCK1, ROCK2, RPA2, RPA3, RPF1, RPF2, RPL35A, RPP30, RPS21, RPS27A, RPS6KA4, RPS6KA5, RPS6KA6, RPUSD2, RRAGA, RRM2, RRP7A, RTF1, RTTN, RUNX2, RUVBL2, RXRA, RYK, S100A14, SAP30, SASH1, SAT2, SCARB1, SCPEP1, SDC1, SDC4, SDCBP, SDF2L1, SDHAF2, SDHB, SEC11A, SEC23A, SEC24A, SEC24B, SEC61G, SECISBP2, SEH1L, SEMA3A, SEMA4B, SEMA4D, SEMA6B, SERINC2, SERPINE1, SETD7, SETX, SFMBT1, SFN, SFSWAP, SGCB, SH3GLB1, SHC1, SHISA5, SHMT1, SHMT2, SHPK, SIPA1L1, SIRT1, SIRT2, SIVA1, SIX4, SKI, SKIC8, SKP1, SKP2, SLBP, SLC11A1, SLC11A2, SLC16A3, SLC1A4, SLC20A2, SLC22A5, SLC25A12, SLC25A13, SLC25A15, SLC25A19, SLC25A24, SLC25A26, SLC25A36, SLC26A9, SLC27A2, SLC27A5, SLC28A1, SLC28A3, SLC29A1, SLC2A1, SLC30A1, SLC30A5, SLC30A6, SLC35A3, SLC35B2, SLC35B4, SLC39A1, SLC39A10, SLC39A5, SLC39A6, SLC44A1, SLC44A2, SLC4A2, SLC4A7, SLC5A1, SLC67A1, SLC6A20, SLC6A8, SLC7A1, SLC9A1, SLC9A2, SMAD1, SMAD2, SMAD3, SMAD4, SMAD5, SMARCA2, SMARCD3, SMC1A, SMC2, SMC3, SMC4, SMG1, SMPD1, SMS, SMURF1, SNAPIN, SNIP1, SNRPE, SNRPG, SNW1, SNX3, SNX5, SOCS5, SOCS7, SOD1, SOD2, SORD, SORL1, SORT1, SOS1, SOS2, SOSTDC1, SP1, SP100, SP3, SPA17, SPATA13, SPCS2, SPINT1, SPPL3, SPRED1, SPRY1, SPTBN1, SPTBN2, SPTLC1, SPTLC2, SREBF1, SREBF2, SRI, SRP68, SRP9, SRPK1, SRR, SRSF9, SS18, SSX2IP, ST3GAL3, ST3GAL4, ST3GAL6, ST6GALNAC2, ST6GALNAC4, STAP2, STAT1, STAT2, STAT3, STAT5B, STIM1, STK11, STK38, STK39, STMN1, STRA6, STRADB, STRN3, STT3B, STUB1, STX12, STX1A, STX2, STXBP3, SUCLA2, SUCLG2, SUFU, SUMO3, SUPT16H, SUPV3L1, SUV39H1, SUV39H2, SUZ12, SYDE2, SYK, SYNJ2, SYT12, SYTL3, SYTL4, TAB1, TAB2, TACSTD2, TADA3, TAF1, TAF1A, TAF3, TAF5, TAF5L, TAF9B, TALDO1, TAMM41, TANC1, TARBP1, TARDBP, TARS2, TATDN2, TBC1D10A, TBC1D22A, TBCD, TBK1, TBL1XR1, TBPL1, TBX3, TCF21, TCF7, TCIRG1, TCN2, TCP1, TEAD1, TEC, TECR, TERF1, TESK2, TFAP2A, TFB2M, TFIP11, TFRC, TGFA, TGFB1, TGFBI, TGFBR1, TGFBR2, TGFBR3, TH, THAP1, THBS1, TIRAP, TK1, TK2, TLR4, TMBIM1, TMED2, TMEM107, TMEM129, TMEM64, TMEM79, TNFAIP3, TNFRSF10B, TNFRSF1A, TNFRSF21, TNFSF13, TNIK, TNIP1, TNIP2, TNK2, TNKS, TNNC1, TNNI2, TNRC6B, TOB1, TOMM20, TOP2A, TOR1AIP1, TP53BP1, TP73, TPBG, TPM3, TPR, TRADD, TRAF1, TRAF2, TRAF6, TRAPPC10, TRERF1, TRIM13, TRIM14, TRIM16, TRIM28, TRIM29, TRIO, TRIP12, TRIP13, TRIP6, TRMT61B, TRNT1, TRPM7, TRRAP, TSC1, TSC2, TSC22D3, TSLIG3B, TSPAN12, TSPAN17, TSPO, TSSK6, TTK, TTLL5, TUBB2A, TUBG1, TUBGCP3, TUBGCP5, TUFT1, TULP3, TULP4, TXN, TXNDC12, TXNIP, TXNRD1, TYMS, UAP1, UBA7, UBE2A, UBE2B, UBE2C, UBE2D1, UBE2D3, UBE2K, UBE3A, UBQLN1, UBR1, UBR5, UCHL5, UCK2, UCKL1, UFL1, UGGT1, UGGT2, UGT1A10, UGT1A6, UHRF1, ULBP2, ULK1, UNC119, UNC13B, UNC13D, UNG, UNK, UPF1, UPP1, UQCRFS1, USP13, USP15, USP18, USP46, USP8, USP9X, UTP20, UXS1, VAMP1, VAMP2, VAMP3, VAMP8, VANGL2, VAPA, VAPB, VAV2, VCL, VCP, VCPIP1, VDR, VEGFA, VEGFB, VILL, VKORC1, VLDLR, VPS26A, VPS29, VPS33B, VPS35, VPS37A, VPS39, VPS41, VPS4A, VPS4B, VRK1, VRK3, WASF2, WASL, WDPCP, WDR1, WDR19, WDR4, WDR5, WEE1, WIPI2, WNT4, WRN, XBP1, XIAP, XPO6, XRCC2, XRCC3, XRCC4, XRCC5, XRCC6, XRN1, XRN2, XYLT2, YAP1, YOD1, YWHAB, YWHAG, YWHAH, YWHAQ, YWHAZ, ZBTB1, ZC3HAV1, ZDHHC23, ZDHHC7, ZFAND5, ZFP36L1, ZNF451, ZNF473, ZNF639, ZNF706, ZP3, ZRANB3

Column: KCCY_A_2402191_SM0083.xlsx-CCL218-LowGene1
Genes (795): ABAT, ABCA5, ABCB8, ABCC1, ABCC3, ABCC5, ABL1, ABLIM3, ACER3, ACSS1, ACTB, ACTG1, ACTN4, ACTR3B, ADCY5, ADRA2A, AHCY, AIFM1, AK1, AKAP5, AKAP6, AKAP8, AKR1C3, AKT1S1, AKT2, ALDH1L1, ALDH2, ALG5, ALG8, ALKBH3, AP1M1, AP2A2, AP2M1, AP4M1, APC2, APEX1, APOE, APRT, AQP2, AQP3, AQP5, AQP7, ARFIP2, ARFRP1, ARHGAP1, ARHGDIA, ARL2, ARPC1A, ARRB1, ARRB2, ARSG, ASCL2, ASRGL1, ATF5, ATIC, ATOH1, ATOH8, ATOX1, ATP1B3, ATP2C2, ATP6V0A1, ATP6V1B1, ATP8B2, ATXN2, AUP1, AVIL, B3GALT6, B4GALT2, BAG1, BANF1, BATF2, BAX, BBS1, BCL2L1, BCR, BEND3, BGN, BIN3, BMAL1, BMP1, BPGM, BTN2A2, BUD31, BYSL, C1QBP, C1QTNF1, CACNA1D, CACNA1H, CALM1, CAMK1D, CAMK2B, CAPN1, CAPZB, CARD9, CARM1, CASP2, CAT, CAV1, CBFB, CBX2, CC2D2A, CCDC66, CCNE1, CCS, CCT2, CCT3, CCT6A, CD24, CD44, CD55, CD59, CD74, CDC16, CDC25B, CDC6, CDIPT, CDK6, CDK9, CDKN2A, CDKN2B, CEBPA, CELF1, CERS2, CFTR, CHMP1A, CHMP4A, CHPF2, CIB2, CLASP1, CLCN7, CLP1, CLU, CNOT6, CNP, COG2, COL27A1, COPS7B, CORO1A, COX10, COX4I1, CPAP, CPSF6, CRIPTO, CROT, CSGALNACT1, CSTF2, CSTF3, CTBP2, CTDP1, CTNS, CTR9, CTSE, CTSH, CUL1, CUL3, CUX1, CXCL11, CXCR4, CYB5R1, CYC1, CYP24A1, CYP2B6, CYTH2, DAGLA, DBI, DCAKD, DCLRE1C, DCTN2, DCUN1D3, DCXR, DDB1, DDX20, DDX5, DDX52, DDX54, DDX6, DFFA, DFFB, DGAT1, DGKZ, DHFR, DIS3, DIS3L, DIS3L2, DKC1, DKK1, DLL4, DMPK, DNAJB6, DNAJC7, DNM1L, DNMT3A, DOCK5, DOLK, DPH3, DPY19L3, DPY30, DROSHA, DUSP14, DUSP6, DVL3, E2F3, E2F4, EDN1, EEF1E1, EEF2, EHD1, EIF2B1, EIF2B4, EIF3F, EIF3G, EIF5A, ELAC2, ELAVL1, ELL3, ELOVL6, EME2, EMP2, ENG, EPHA2, EPHB3, ERCC3, ESD, ETS1, ETV4, EXOSC10, EXOSC2, EXOSC4, EXOSC6, EXOSC8, EXTL2, EZH2, F2R, FAIM2, FANCF, FBL, FBP1, FBXO32, FFAR2, FGD3, FGF9, FGFRL1, FHOD1, FIG4, FLT3LG, FMNL1, FOXA1, FOXA2, FOXJ1, FOXO1, FOXO4, FOXP1, FPGS, FRAT2, FTSJ3, FUCA2, FURIN, FYN, FZD2, G6PD, GABARAP, GALNS, GALNT14, GALT, GAPDHS, GATA2, GCDH, GGT1, GIGYF1, GJB2, GLRX, GLRX2, GLRX3, GLUL, GMFG, GNAI2, GNAS, GNB2, GNPAT, GPC2, GPR37, GPX1, GPX2, GRHL3, GRIN1, GRK4, GSK3A, GTF2F2, GTF3C6, HBEGF, HDAC2, HGS, HIPK2, HM13, HMBS, HMGA2, HMGB1, HMGCS2, HNF1B, HNMT, HNRNPD, HNRNPK, HNRNPM, HOXA11, HSD17B10, HSD17B4, HSF1, HSPA2, HSPA4, HSPA5, HSPB1, HSPH1, HTRA2, HUWE1, ICMT, ID2, IDH3B, IFITM2, IFT88, IKBKB, IKBKE, IKBKG, IL4R, ILF3, IMP3, IMPDH1, INPP1, INPP5J, INPPL1, IP6K2, IRS2, ISL1, ITPR1, JARID2, JUP, KAT2A, KAT5, KAT8, KATNB1, KCNAB2, KCNJ11, KCNMB3, KDM6B, KIDINS220, KIF3C, KIF9, KIFC3, KLC2, KLF15, KPNA1, KRIT1, KYNU, LAMB1, LAMTOR1, LATS2, LCK, LCMT2, LFNG, LIG4, LIMK1, LMCD1, LMO4, LRTOMT, MAEA, MAGI2, MAGOH, MAP1LC3A, MAP2K3, MAP2K6, MAP2K7, MAP3K11, MAP6D1, MAPK7, MAPK8, MAPKAP1, MAVS, MCAM, MCCC2, MCM3, MCM7, MDK, MECR, MED19, MED24, MEN1, MEST, METAP1D, METTL3, MFGE8, MID1, MIS12, MKS1, MLKL, MLLT11, MLST8, MMACHC, MNS1, MPHOSPH8, MRPL11, MRPL17, MRPL3, MRRF, MSH3, MSN, MTAP, MTOR, MUC5AC, MYADM, MYD88, MYH10, MYLK, NAA10, NAGK, NAGLU, NAPA, NARS2, NCK2, NCKAP5L, NCOR1, NCOR2, NDRG2, NDRG4, NDUFS6, NFIB, NFKB1, NFKBIB, NHP2, NIPAL1, NME1, NMUR2, NOC2L, NOP56, NOP58, NOSTRIN, NOTCH1, NOX1, NPFFR1, NPM1, NPM2, NR0B2, NR1H3, NSUN2, NTHL1, NUBP1, NUCLEOLIN, NUDT15, NUDT16, NUDT5, NUMBL, NUP214, NUP62, NXF1, OGFOD1, OGT, OMA1, ONECUT2, OR51E1, ORC5, OSBPL5, OSR2, OVOL2, OXA1L, P4HB, PA2G4, PABPC1, PABPN1, PACS1, PAICS, PALM, PAN3, PARD6A, PARK7, PARVA, PBLD, PBX1, PC, PCCA, PCID2, PCNA, PCYT2, PDHB, PDHX, PDX1, PEA15, PEX10, PFN1, PGD, PGP, PGS1, PHACTR4, PHB2, PHKG2, PIGM, PIK3R2, PINX1, PIP5K1C, PKD2L1, PLA2G4F, PLA2R1, PLCB3, PLCB4, PLCG1, PLCL2, PLEC, PLEKHB1, PLRG1, PLXNB1, PMVK, PNP, PNPLA2, PNPLA6, PNPO, PODXL, POGZ, POLA2, POLB, POLR1A, POLR1C, POLR1E, POLR2A, POLR2G, POLR3C, POLR3H, PPHLN1, PPIB, PPIC, PPIF, PPM1F, PPP2CA, PPP2R1B, PRDX5, PREB, PRKACA, PRKACB, PRKAG2, PRKCSH, PRKX, PRLR, PRMT1, PROX1, PRPF19, PSEN2, PSMA7, PSMB2, PSMC2, PSMC3, PSMD13, PSMD3, PTDSS1, PTGS2, PTPN2, PTPN23, PTPN6, PVR, PXN, RAB1B, RAB7B, RAC3, RAD51C, RALGDS, RAMP1, RAN, RAPGEF3, RASA3, RASL10B, RBBP4, RBP4, RCC1, RCC2, RDH10, RELA, RELB, RFC2, RGS14, RGS2, RHBDD3, RHOQ, RHOT2, RIC8A, RIPK2, RNASEH1, RND1, RNF207, RNF40, RNPS1, RPA2, RPIA, RPL21, RPL23A, RPL7, RPS10, RPS3, RPS6, RPS6KA4, RPS6KB1, RPSA, RPTOR, RRAS2, RSAD2, RTN3, RTN4, RUVBL1, SART1, SAV1, SCPEP1, SEC13, SEC14L1, SEH1L, SEMA3A, SEMA4A, SERPINA5, SERPINH1, SETDB1, SETMAR, SF3A2, SF3B4, SFPQ, SFXN2, SGTA, SH2B1, SHH, SHMT1, SIGLEC15, SIPA1L3, SIRT3, SIRT6, SKIL, SLC12A9, SLC19A1, SLC20A1, SLC25A12, SLC25A22, SLC25A33, SLC25A39, SLC26A1, SLC28A3, SLC29A2, SLC30A7, SLC35B1, SLC35H1, SLC37A1, SLC37A3, SLC38A5, SLC38A7, SLC39A8, SLC3A2, SLC44A3, SLC46A1, SLC48A1, SLC5A6, SLC7A2, SLC8A2, SLC9A3, SLITRK6, SMARCA4, SMARCD1, SMARCD2, SMPD2, SMPDL3B, SMYD2, SNAP23, SNAPIN, SNF8, SNRNP70, SNRPD3, SNX17, SOD1, SORBS2, SOS1, SOX4, SOX9, SP5, SPEF2, SPHK2, SPINK5, SQSTM1, SRI, SRM, SRRT, SRSF6, ST6GALNAC1, ST6GALNAC6, STARD13, STEAP3, STIM2, STK11, STK17A, STK36, STK40, STMN3, STOML2, STX18, STX1A, STX2, STX4, STX5, SUMO1, SUPT6H, SYTL5, SYVN1, TAF10, TAF6, TALDO1, TANK, TAOK2, TBC1D30, TBK1, TCF3, TDG, TEAD2, TFAP4, TGFB1, TGFB2, TGIF2, TGM2, THEM4, THOC5, TIMM10, TIPE3, TIPIN, TJP1, TLN1, TM7SF2, TMEM109, TNRC6C, TOLLIP, TOMM40, TOR1A, TP53, TPM1, TPM4, TPP1, TRADD, TRAF4, TRAP1, TRIM21, TRIM5, TRIM8, TRIP13, TRIP6, TSC1, TSG101, TTC21A, TUBA1A, TUBG1, TXK, U2AF2, UBA52, UBAC1, UBASH3B, UBE2D1, UBE2F, UBE2G2, UBE2L3, UBE2O, UBE2S, UBIAD1, UBXN1, UCHL3, UCK2, UCKL1, UGGT2, UHRF1, UMPS, UROS, USF1, USP20, UST, UTRN, VHL, VPS16, VPS33A, VPS53, VTI1A, WASF1, WDR45, WDR59, WDR77, WDR81, WDTC1, WNK2, WNK4, WWOX, XPA, YES1, YIF1A, YRDC, YTHDF2, YWHAB, YWHAG, YWHAH, ZDHHC13, ZDHHC17, ZNF207, ZNF385A

Column: KCCY_A_2402191_SM0083.xlsx-CCL218-LowGene2
Genes (1178): AASDHPPT, ABAT, ABCA1, ABCA5, ABCC1, ABCC4, ABCC5, ABL1, ABLIM1, ABLIM3, ACAA1, ACD, ACER3, ACOT8, ACOXL, ACP6, ACSS1, ACTB, ACTG1, ACTN1, ACTN4, ACVR2B, ADAMTS6, ADAMTS7, ADCY5, ADK, ADNP, ADPGK, ADRA2A, ADRM1, AGL, AHCY, AKAP5, AKAP6, AKR1A1, AKR1B10, AKR1C1, AKR1C3, AKT1, AKT1S1, AKT2, ALDH1L1, ALDH2, ALG3, ALG5, ALG8, ALKBH3, ALKBH4, AMBRA1, AMIGO3, ANAPC2, ANAPC4, ANAPC5, ANAPC7, ANKRD27, ANO7, ANXA1, ANXA5, AP1G1, AP1M1, AP2A2, AP2M1, AP3D1, APC, APC2, APEX1, APIP, APOE, APRT, APTX, AQP2, AQP3, AQP5, ARF1, ARFIP2, ARFRP1, ARHGAP1, ARHGAP21, ARHGDIA, ARL2, ARPC1A, ARPC4, ARRB1, ARRB2, ARSG, ASCL2, ASRGL1, ATF4, ATF5, ATG2B, ATG4B, ATIC, ATOH1, ATOH8, ATP1A1, ATP1B3, ATP2A1, ATP6V0A1, ATP6V0E2, ATP6V1B1, ATP6V1G1, ATP9A, ATR, ATXN2, AUP1, AURKB, AVIL, B4GALT2, B4GALT3, BACE2, BAD, BAG2, BAG3, BAK1, BATF2, BAX, BBS1, BCAP31, BCAR1, BCDIN3D, BCL2L1, BCL2L11, BCL6, BCR, BDH2, BFSP1, BGN, BHLHA15, BICD2, BIN1, BIN3, BLOC1S2, BLOC1S3, BPGM, BRCA1, BRD4, BTC, BTG2, BTN2A2, BYSL, C1QBP, C1QTNF3, C4BPB, CACNA1D, CACNA1H, CACNB1, CAD, CALM1, CALR, CAMK1D, CAMK2B, CARM1, CASP10, CASP2, CASP3, CASP6, CAT, CAV1, CCDC40, CCDC66, CCNE1, CCNH, CCT2, CCT3, CCT5, CCT7, CCT8, CD151, CD24, CD44, CD55, CD74, CDC14A, CDC14B, CDC16, CDC25B, CDC42BPG, CDC6, CDK4, CDK5, CDK5R1, CDK6, CDK9, CDKN2A, CDKN2B, CEBPA, CELF1, CELSR3, CEP41, CEP72, CERS2, CFL1, CFTR, CHD7, CHDH, CHFR, CHMP1A, CHMP4A, CHORDC1, CHPF2, CIAPIN1, CISH, CLASP1, CLCF1, CLCN7, CLDN2, CLPB, CLSTN3, CLU, CNOT3, COL16A1, COL27A1, COPE, COPS5, COQ3, CORO1A, COTL1, COX10, COX11, COX5A, CPAP, CPLX1, CPSF1, CPSF6, CPSF7, CRIPT, CRIPTO, CRK, CRLS1, CROCC, CRYZ, CSGALNACT1, CSNK1G2, CSPG4, CSRP1, CST3, CSTF2, CSTF3, CTBP1, CTDP1, CTNS, CTR9, CTSC, CTSE, CTSH, CUL1, CUL3, CUX1, CXCL11, CXCR4, CXXC1, CYB5R1, CYC1, CYCS, CYFIP1, CYLD, CYP24A1, CYP27B1, CYP2B6, D2HGDH, DAB2, DAGLA, DAP, DAPK3, DBN1, DCAKD, DCP1B, DCTN1, DCUN1D3, DDB1, DDC, DDX20, DDX5, DDX51, DEAF1, DECR1, DERL2, DFFA, DGAT1, DGCR8, DGKZ, DHFR, DHODH, DHX33, DIS3, DIXDC1, DKC1, DKK1, DLL4, DMPK, DNAAF19, DNAJC7, DNM1L, DNMT1, DNMT3A, DNMT3B, DOCK5, DOLK, DPEP1, DPM2, DPY30, DROSHA, DUSP6, DUSP7, DYNC1H1, DYNC2H1, DYRK1B, E2F3, E2F4, ECI1, EDN1, EEF1G, EEF2, EHD1, EHD2, EIF2AK1, EIF2B1, EIF2B2, EIF2B3, EIF2B4, EIF2D, EIF3F, EIF3G, EIF3M, EIF5A2, EIF6, ELAC2, ELL3, ELMO2, EMD, ENG, ENOSF1, EPHA2, EPHB3, EPM2AIP1, ERAP2, ERCC1, ERCC3, ETS1, ETV4, ETV5, EXOSC10, EXOSC2, EXOSC3, EXOSC4, EXOSC6, EXOSC8, EXOSC9, EXTL2, EZH2, F2R, FAIM2, FAM89B, FANCL, FARSA, FBL, FBP1, FBXW7, FEN1, FFAR2, FGF9, FGFR4, FGFRL1, FHIP1B, FIG4, FIS1, FKBP1A, FKRP, FLT3LG, FLVCR1, FMNL1, FOLR1, FOSL1, FOXA1, FOXA2, FOXC1, FOXJ1, FOXO4, FOXP1, FPGS, FRAT1, FRAT2, FSCN1, FTO, FTSJ3, FURIN, FUS, FUT4, FXN, FYN, FZD2, G6PD, GALNT5, GAMT, GAPDHS, GATA2, GBA2, GCDH, GCHFR, GDF11, GFI1, GGT1, GIT1, GIT2, GJB1, GJB2, GLMN, GLRX, GLRX2, GLT8D1, GLUL, GLYCTK, GNAI1, GNAI2, GNAS, GNB2, GNG12, GNL3, GNPAT, GNPDA1, GNPNAT1, GOLGA2, GPC2, GPD1L, GPR37, GPT2, GPX1, GPX2, GRB14, GRHL3, GRIN1, GRK4, GSK3B, GSTO1, GTF2F2, GTF3C1, HBEGF, HDAC2, HDAC8, HEXA, HGS, HIPK2, HMBS, HMGA1, HMGA2, HMGB1, HMGCS2, HNF1B, HNRNPD, HNRNPK, HNRNPU, HOMER3, HOXA11, HOXA5, HOXA7, HOXB3, HOXB7, HOXB8, HRH1, HSD17B10, HSD17B12, HSD17B4, HSPA2, HSPA4, HSPA5, HSPB1, HSPD1, HSPH1, HTRA2, HUS1, HYAL2, HYKK, IBA57, ICAM3, ICMT, ID2, IDH3B, IDH3G, IFITM2, IFITM3, IFT54, IFT56, IFT88, IKBKB, IKBKE, IKBKG, IL17D, IL17RB, IL22RA1, IL4R, ILF3, IMP3, IMPDH1, IMPDH2, ING3, INPP5J, INPPL1, IP6K2, IPO5, IRAK1, IRF3, IRF7, IRS1, IRS2, IRX2, IRX5, ISL1, ITGA6, ITGB1BP1, IWS1, JUP, KAT2A, KAT5, KCNAB2, KCNH2, KCNJ11, KCNMB3, KCTD13, KCTD15, KCTD17, KDM2B, KDM6B, KEAP1, KHK, KIDINS220, KIF3C, KIF9, KIFC3, KLF15, KPNA1, KRIT1, KRT17, KYNU, LAMB1, LAMTOR1, LAMTOR2, LAT2, LATS2, LCK, LCLAT1, LDB1, LFNG, LGR5, LIG4, LIMK1, LMCD1, LMF1, LMO4, LPAR2, LPCAT3, LRPAP1, LRTOMT, MAD1L1, MAEA, MAGI1, MAGI2, MAGOH, MAN2A2, MAP2K3, MAP2K6, MAP2K7, MAP3K11, MAP4K4, MAPK1, MAPK7, MAPK8, MAPKAP1, MAPKAPK5, MAVS, MBD3, MCCC2, MCF2L, MCM3, MCM7, MCOLN1, MCRS1, MDFI, MDK, MDM2, MECP2, MED1, MED12, MED19, MED24, MEIS1, MEN1, METAP1D, MGLL, MIA2, MIDN, MIS12, MITD1, MKKS, MLH3, MLKL, MLST8, MLXIP, MMACHC, MMP24, MMRN2, MNS1, MPV17, MRPL11, MRPL3, MSH3, MSL3, MSN, MTA2, MTAP, MTHFD2L, MTHFS, MTMR2, MTOR, MUC2, MUC5AC, MYADM, MYBBP1A, MYBL2, MYC, MYD88, MYH10, MYL6B, MYLK, MYO7A, N4BP2L2, NAA16, NAA20, NAGLU, NAGPA, NCDN, NCK2, NCOR1, NCOR2, NDST1, NDUFA2, NDUFB10, NDUFB9, NDUFS3, NFIB, NFKB1, NFKBIA, NFKBIB, NHERF1, NHP2, NIPA2, NIT2, NLGN2, NME1, NME4, NME6, NMUR2, NOC2L, NOP2, NOP56, NOP58, NOSTRIN, NOTCH1, NOX1, NPAS2, NPFFR1, NPM1, NQO1, NR0B2, NR1H3, NR4A2, NR5A2, NRAS, NSDHL, NSMAF, NUCLEOLIN, NUDT15, NUDT16, NUDT3, NUDT5, NUMA1, NUMBL, NUP214, NUP62, NXN, ODC1, OGG1, OGT, ONECUT2, ORC6, OSBPL5, OSBPL7, OSR1, OTUB1, OVOL2, OXA1L, P4HB, PABPC1, PABPN1, PACS1, PAICS, PAK1IP1, PALM, PARD6A, PARK7, PARP3, PARVA, PBLD, PC, PCBD2, PCCA, PCID2, PCNA, PDE7A, PDHB, PDHX, PDK4, PDSS1, PDX1, PELI3, PEMT, PEPD, PEX10, PEX14, PEX16, PFN1, PGAM5, PGD, PGP, PGS1, PHACTR4, PHB1, PHB2, PHLDB1, PIBF1, PIGG, PIGL, PIGM, PIK3AP1, PIK3R2, PINX1, PKD2L1, PLA2G4F, PLA2R1, PLCB3, PLCB4, PLCG1, PLCL2, PLD6, PLEC, PLEKHG2, PLK3, PLOD3, PLRG1, PLTP, PLXNB1, PMM2, PNP, PNPLA2, PNPLA6, PNPLA8, PNPT1, PODXL, POGZ, POLA2, POLB, POLDIP2, POLR1A, POLR1B, POLR1C, POLR2A, POLR2D, POLR2E, POLR2G, POLR3C, POLR3H, PON3, POR, PPARGC1B, PPIA, PPIB, PPIF, PPM1F, PPP1CA, PPP1R9B, PPP2CA, PPP2R1A, PPP2R1B, PPP2R3A, PPP3CA, PPT1, PRDM2, PRDX1, PRDX5, PRDX6, PRKACA, PRKACB, PRKAG2, PRKAR1A, PRKAR1B, PRKCSH, PRKX, PRLR, PRMT1, PROX1, PRPF19, PSD3, PSEN2, PSENEN, PSMA7, PSMB2, PSMC2, PSMC3, PTGS2, PTPN1, PTPN2, PTPN23, PTPN6, PVR, PYCR1, RAB17, RAB1B, RAB35, RAB4A, RAB7B, RAD50, RAD51C, RAD51D, RAMP1, RAN, RAP1GAP, RAPGEF2, RAPGEF3, RASA3, RASL10B, RB1, RBBP4, RBBP8, RBM4, RBP4, RCC1, RCC2, RDH10, RECQL5, RELA, RELB, RELL2, RFC2, RFC3, RFXAP, RGS14, RGS19, RGS2, RHEB, RHOG, RHOQ, RIC8A, RILPL2, RIPK1, RIPK2, RNASEH1, RNF126, RNF207, RNF7, RNPS1, RPA2, RPE, RPGRIP1L, RPL17, RPL18, RPL23A, RPL6, RPL7, RPS10, RPS19, RPS27A, RPS28, RPS3, RPS3A, RPS6, RPS6KB1, RPSA, RPTOR, RRP8, RRS1, RSAD1, RSU1, RTF1, RTN4, RUFY3, RUVBL1, RUVBL2, S1PR2, SAFB, SARS2, SATB1, SAV1, SBDS, SCFD1, SCO1, SCP2, SCPEP1, SCYL2, SEC13, SEC61A1, SEH1L, SEMA3A, SEMA4A, SERPINA1, SETDB1, SETMAR, SF3A2, SFPQ, SFXN5, SHC1, SHH, SHKBP1, SHMT1, SIPA1, SIRT2, SIRT6, SKI, SKIL, SKP2, SLC12A8, SLC14A1, SLC1A7, SLC20A1, SLC25A12, SLC25A20, SLC25A22, SLC25A32, SLC25A33, SLC25A4, SLC26A1, SLC26A2, SLC27A1, SLC28A3, SLC29A2, SLC2A8, SLC30A7, SLC35A2, SLC37A1, SLC38A5, SLC38A7, SLC39A13, SLC39A3, SLC39A8, SLC3A2, SLC44A3, SLC46A1, SLC5A6, SLC6A9, SLC7A2, SLC7A5, SLC8A2, SLC9A3, SLC9B2, SLITRK6, SLX4, SMARCA4, SMARCC2, SMARCD1, SMARCD2, SMARCD3, SMPD2, SMPDL3B, SNAP23, SNAP29, SNAPIN, SNF8, SNRPG, SNW1, SOD1, SORBS2, SORD, SOS1, SOX4, SOX9, SPDEF, SPG7, SPHK2, SPINK5, SPPL2B, SPRED2, SPRY4, SPTBN2, SPTBN4, SQSTM1, SRF, SRI, SRM, SRP19, SRPRB, SRRT, SRSF1, SRSF6, SSR2, SSTR5, ST6GALNAC1, ST6GALNAC6, STARD13, STAT3, STAT6, STEAP4, STIM2, STK24, STK36, STK40, STMN3, STOML2, STON2, STRAP, STT3A, STX18, STX1A, STX2, STX4, STX5, STXBP2, STXBP4, STXBP6, SULF2, SUMO1, SUPT16H, SUPT5H, SUPT6H, SUPV3L1, SURF1, SYNE1, SYNE2, SYS1, SYT8, SYVN1, TAF10, TAF6, TAF8, TALDO1, TANK, TAOK2, TARDBP, TBC1D16, TBK1, TCF12, TCF3, TCF7, TCHP, TDG, TEAD4, TERF2, TFAP4, TFDP1, TFE3, TGFB1, TGFB2, TGM2, THOC1, TIA1, TICAM1, TIMM10, TIMM50, TIMM9, TJP1, TLN1, TLR4, TMC8, TMED9, TMEM102, TMEM33, TMEM79, TNRC6C, TOM1L1, TOMM40, TOR1A, TP53, TP53BP1, TP73, TPM1, TPM3, TPM4, TPP1, TPPP, TPR, TRADD, TRAF2, TRAF3, TRAF4, TRAP1, TRIM13, TRIM21, TRIM24, TRIM28, TRIM5, TRIM8, TRIP13, TRIP6, TRMT6, TRRAP, TSC1, TSC2, TSG101, TSPAN6, TTC17, TTC21A, TUBA1A, TUBA4A, TUBG1, TUBGCP2, TUSC2, TXK, TXN, U2AF2, UBA52, UBASH3B, UBE2D4, UBE2E1, UBE2G2, UBE2L3, UBE2Q1, UBIAD1, UBXN1, UCK2, UCKL1, UGGT2, ULK3, UMPS, UNC13B, UNG, UPF1, UROS, USF1, USP21, UST, UTRN, UXT, VAC14, VAMP8, VASP, VHL, VIL1, VPS13A, VPS16, VPS33A, VPS4A, VPS53, VTI1A, WASF1, WDFY2, WDR1, WDR45, WDR77, WDR81, WIZ, WNK2, WNK4, WNT11, WWOX, XKR8, XPA, XPO4, XRCC2, XRCC3, YRDC, YTHDF2, YWHAB, YWHAG, ZC3H12A, ZC3H8, ZC3HC1, ZDHHC17, ZDHHC6, ZFAT, ZFHX3, ZFPM1, ZNF207, ZNF35, ZNF354A, ZNF385A, ZNF622, ZNF8, ZNHIT1, ZP3, ZSWIM6, ZYX
